Paper: PMC10666228 (part 4 of 4)
Source: Rummagene, which extracts columns of genes from supplementary tables. Genes are given as human symbols even where the study used another organism, and not in the table's order.

Column: ao3c06448_si_002.xlsx-Datasets_S2-Unnamed_33
Caption: ao3c06448_si_002.xlsx
Genes (44): ABI2, ARL5B, ATP5F1C, ATP6V1E2, B9D1, BAIAP2, C15orf62, CHAMP1, CPLANE1, DIS3L, DNAJC17, FNBP1L, H2AC25, H4C6, HEXIM1, KCNB2, KCNH8, KCNMB2, KIF1B, MAGOHB, MDH1B, MGAT2, MGAT4A, MRPL24, MRPL30, NXT1, PEX11G, PEX13, POLR1H, POLR3C, PSMA4, RRP15, SDAD1, SGIP1, TADA2A, THOC7, UBQLN2, USP13, UTP14A, ZFHX2, ZMYND11, ZNF254, ZNF660, ZNF85

Column: ao3c06448_si_002.xlsx-Datasets_S2-Unnamed_36
Caption: ao3c06448_si_002.xlsx
Genes (12): ARMC1, BLOC1S2, EXOSC9, HPS1, NUP54, PCYOX1, PDCD6, PNO1, PSMC3IP, SNRNP35, SNRPE, TIMM9
